Paper: PMC8044550
Gene lists read by software from the paper's tables and supplementary files (Rummagene). Names were converted to human gene symbols, whatever the organism studied; row order is not kept.

Column: Data_Sheet_1.docx-0-S3
Caption: C17H22O5Na, 329.1365, indicating 7° of unsaturation. Analysis of the 1H, 13C (Table 1 and **Supplementary Figures 1**)  Click here for additional data file
Genes (14): RPS13 RPS15 RPS16 RPS17 RPS18 RPS20 RPS21 RPS24 RPS25 RPS26 RPS27 RPS28 RPS29 RPS5
